Gene lists read by software from the paper's tables and supplementary files (Rummagene). Names were converted to human gene symbols, whatever the organism studied; row order is not kept.

Genes (5): PCSK9 FAAH CCR5 APOC3 SOST
Column: 41525_2021_Article_176.nxml--Gene
Caption: drug targets for common diseases. What we outline here has its roots in a **2**  Examples of known HKMDs with approved drugsAPOC3CCR5FAAHPCSK9SOST

Paper: PMC7904920
